Paper: PMC12210252
Gene lists read by software from the paper's tables and supplementary files (Rummagene). Names were converted to human gene symbols, whatever the organism studied; row order is not kept.

Column: se5c00115_si_001.pdf-2-Unnamed_2
Genes (9): RPS21, RPS16, RPS15, RPS17, RPS23, RPS18, RPS24, RPS20, RPS19
